Paper: PMC3630214
Source: Rummagene, which extracts columns of genes from supplementary tables. Genes are given as human symbols even where the study used another organism, and not in the table's order.

Column: pone.0061466.s001.doc-0-Cytokine_Chemokine
Caption: levels of inflammatory markers and levels below the lower detection limit of the assay (**Table S1**)  Assay precision, accuracy, sensitivity and numbers of samples with non-detectable values for inflammatory markers. IL1B, interleukin 1-beta; IL1ra, interleukin 1-receptor antagonist; IL, interleukin; EGF, epithelial growth factor; FGF2, fibroblast growth factor 2; IFNG, interferon gamma; IP10, interferon gamma-induced protein 10; MCP1, monocyte chemotactic protein 1; MIP1a, macrophage inflammatory protein 1-alpha; MIP1B, macrophage inflammatory protein 1-beta; TNFa, tumor necrosis factor alpha, a, one missing sample, b, inflammatory markers with ≥33% of the samples having non-detectable values.(DOC)  Click here for additional data file
Genes (13): CCL2, CCL4, CXCL8, FGF2, IFNG, IL10, IL13, IL17A, IL1B, IL4, IL6, IL7, IL9
